Gene lists read by software from the paper's tables and supplementary files (Rummagene). Names were converted to human gene symbols, whatever the organism studied; row order is not kept.

Genes (81): ADAM17, AGFG1, ALG2, ANTXR2, APOE, BAZ1A, BET1, C19orf38, CALCOCO2, CARS2, CD200R1, CHMP3, CLDN5, CTNNA1, DYNC1LI1, ENSA, EPDR1, FBXO6, FBXO7, GNB1, GRWD1, GSTM3, H2AC21, HBS1L, HLA-F, HNRNPDL, HS1BP3, HYPK, IFIT2, ISG20, JCHAIN, KBTBD11, MDP1, MFSD1, MGST3, MLC1, MOB3C, MORC3, MRRF, MTHFR, MTSS1, MYH11, NEFM, OAS3, P2RY12, PCTP, PDE6D, PEAK3, PHGDH, PIGK, PNKD, PPIL1, PRKX, PRRC2A, PRSS1, PTTG1IP, RABIF, RAPGEF6, RNF123, RNF13, RPS6KA4, SCAMP1, SELENOT, SLC2A1, SLC35A4, SOS2, SPPL2A, SSR1, STX12, STX3, SUSD3, SYMPK, TBC1D2, TMEM167A, TRIM22, TXNIP, UBE2R2, UNC93B1, VIPAS39, VMA21, VPS26C
Column: JCMM-28-e18122-s002.xlsx-Tabelle1-Gene

Genes (15): APH1B, CLC, CST7, EMC3, FAU, HLA-C, HLA-DRB1, LILRA5, PLP2, PRG3, RGS3, RNASE3, SLC25A5, TNFAIP6, UBE2V2
Column: JCMM-28-e18122-s002.xlsx-Tabelle1-Gene_1

Paper: PMC11037410
